Paper: PMC4115293
Gene lists read by software from the paper's tables and supplementary files (Rummagene). Names were converted to human gene symbols, whatever the organism studied; row order is not kept.

Column: v1.xml-Table_1-Locus
Genes (7): ATP13A2, GIGYF2, HTRA2, LRRK2, PARK7, PRKN, UCHL1
